Source: Rummagene, which extracts columns of genes from supplementary tables. Genes are given as human symbols even where the study used another organism, and not in the table's order.

Genes (7): ANPEP, FAS, SLC5A1, SLC15A1, ENPEP, GAPDH, SLC2A2
Column: 40104_2022_711_MOESM1_ESM.docx-0-Genea
Caption: for qPCR reagent kit (Vazyme Biotech, Nanjing, China). The primers are listed in Table **S1**  Additional file 1: Table S1. Primer sequences for quantitative real-time PCR analysis

Paper: PMC9164537
